Paper: PMC4377028
Gene lists read by software from the paper's tables and supplementary files (Rummagene). Names were converted to human gene symbols, whatever the organism studied; row order is not kept.

Column: 12885_2015_1179_MOESM1_ESM.xlsx-DE_genes-GeneSymbol
Genes (78): AIF1L ALDH9A1 APOL4 ART4 ASPG C8orf33 CAPN14 CCNG2 CD24 CDKN2B CEACAM7 COL10A1 CRYBG2 CYP2B6 DBNDD1 DHRS1 DNAJC5G DYNAP ECHDC3 EMP1 FAM3D FNDC1 FUT5 FUT6 FUT7 GCKR GPX3 GREM2 GYS2 HDAC7 HTR1E IKZF2 INF2 INHBA KCNK15 KLHL10 KRT26 LNX1 LPIN1 MAGEA2B MAGEA4 MMP11 MROH2A MYO6 OLFM1 OR5V1 P3H4 PAIP2B PAQR3 PAX1 PAX9 PCSK5 PHF23 PITX1 PLEKHD1 PPL PPP2R5C RAB40AL RAET1E RPS6KA6 SCNN1B SCT SLC37A2 SLC7A1 SPNS2 TENT5B TFAP2B THSD4 TMEM40 TRNP1 VMAC VPS25 VPS9D1 VSIG10L ZAR1L ZDHHC19 ZNF185 ZNF548
